Paper: PMC3044148
Gene lists read by software from the paper's tables and supplementary files (Rummagene). Names were converted to human gene symbols, whatever the organism studied; row order is not kept.

Column: pone.0016914.s003.xls-matched-Gene; pone.0016914.s004.xls-MTOR_Meff_2-Unnamed_0
Caption: inTP63; rs11763144 in PRKAG2; rs388372 in RPS6KA2; rs13337626 in TSC2; rs3783501 in GADD45B. Supplementary **table S2**  Main effects of 1,084 SNPs genotyped in the first phase. Columns in this table show: gene name, NCBI dbSNP rs number, numbers of cases and controls for each of the three genotypes, odds ratios for heterozygotes, homozygotes for the rare allele (referred to the homozygotes for the common allele) and per allele, with 95% confidence interval, p-value of the test with two indicator variables (2 d.f. test), p-value of the trend test.(XLS)  Click here for additional data file
Genes (66): AKT1, AKT1S1, ARNT, ATM, CDKN1A, CHEK2, DDIT4, DDIT4L, EIF4EBP2, EP300, ERBB2, GADD45A, GADD45B, GADD45G, GSK3B, IGBP1, KAT2B, MAP4K3, MAPK1, MAPKAP1, MDM2, MLST8, MTOR, PDPK1, PIK3C2A, PIK3C2B, PIK3C2G, PIK3C3, PIK3CA, PIK3CB, PIK3CD, PIK3CG, PIK3R1, PIK3R2, PIK3R3, PIK3R4, PIK3R5, PPP2CA, PRKAA1, PRKAA2, PRKAB1, PRKAB2, PRKAG1, PRKAG2, PRKAG3, PRKCI, PTEN, RHEB, RICTOR, RPS6KA1, RPS6KA2, RPS6KA3, RPS6KA4, RPS6KA5, RPS6KA6, RPS6KB1, RPS6KB2, STK11, TP53, TP53BP1, TP53BP2, TP63, TP73, TPT1, TSC1, TSC2

Column: pone.0016914.s005.xls-BYcancertype-Gene
Caption: the eleven SNPs that were genotyped on the complete dataset are shown in supplementary **table S4**  Analyses in subgroups of disease aggressiveness. Columns in this table show: gene name, NCBI dbSNP rs number, possible genotypes, numbers of cases and controls for each of the three genotypes, odds ratios for heterozygotes and for homozygotes for the rare allele (referred to the homozygotes for the common allele), with 95% confidence interval, Cochran's Q parameter, I2 statistic, p-value of the test for heterogeneity, p-value of the trend test for each stratum, name of the stratum.(XLS)  Click here for additional data file
Genes (8): GADD45A, GADD45B, PIK3R1, PRKAG2, PRKCI, RPS6KA2, TP63, TSC2
